Source: Rummagene, which extracts columns of genes from supplementary tables. Genes are given as human symbols even where the study used another organism, and not in the table's order.

Genes (6): ALCAM CD24 CD44 ITGA6 ITGB4 PROM1
Column: cancers-16-02595.nxml-Table_3-Antibody

Paper: PMC11274566
